Paper: PMC3156781
Source: Rummagene, which extracts columns of genes from supplementary tables. Genes are given as human symbols even where the study used another organism, and not in the table's order.

Column: mv-v17-2065.nxml--Gene
Caption: BFSP2 are associated with suture cataract phenotype. CRYBA1/A3 has great correlation with suture cataracts (**Table 2**)  Summary of mutations responsible for suture cataractCRYGAFTLGJA8BFSP2CRYBA1CRYBB2CRYBB1
Genes (7): BFSP2, CRYBA1, CRYBB1, CRYBB2, CRYGA, FTL, GJA8
